Paper: PMC6472374
Gene lists read by software from the paper's tables and supplementary files (Rummagene). Names were converted to human gene symbols, whatever the organism studied; row order is not kept.

Column: 41419_2019_Article_1567.nxml--Unnamed_0
Caption: Our SOMAscan® screening detected more significantly differentially expressed proteins at 24 hpi than at **1**  hiPSC proteins affected by PR8 infectionEntrez gene symbolHIST1H1CTOP1HMGN1IFNL1ITGA1ITGB1GDF15THBS1NANOGNACAISG15HSPB1TIMP2BOCIGFBP4FERTK1RNASEH1CST3RTN4RCSNK2BCSNK2A2HS6ST1PTNSFRP1UNC5CGFRA1CXCL12SERPINF1PCSK9RARRES2FGFR1TDGF1STC1RPS3ANXA5TFEPHA2NOTCH1HSPA1AFGF1ANXA1IGFBP2TFPINOTCH3CCL5PLAURPS7B2MTNFRSF10DSPARCRPS3AEEF1B2MRC2CBX5CXCL11SOD2MSNATP5OIL19ALCAMHSPA8SPHK1NID1CTSBHAT1DCTPP1METAP1PSMA2CHEK1CDH1ADSLUNC5DMAPKAPK3STAT3EIF4A3ERBB3HSD17B10INSRCSKCKMROR1PKM2
Genes (83): HMGN1, PTN, FGF1, RPS3, CSNK2B, RTN4R, MAPKAPK3, SERPINF1, ISG15, RNASEH1, FER, BOC, HSPA8, NID1, CXCL12, HS6ST1, CDH1, ATP5PO, METAP1, IFNL1, TNFRSF10D, ROR1, B2M, ITGA1, CSNK2A2, IGFBP4, THBS1, NACA, EPHA2, TFPI, PSMA2, INSR, DCTPP1, IGFBP2, TIMP2, CBX5, CKM, CRIPTO, CST3, CSK, TK1, PKM, FGFR1, HSPB1, ERBB3, NOTCH1, RARRES2, SFRP1, TF, ALCAM, NOTCH3, STC1, HAT1, UNC5D, MSN, UNC5C, MRC2, ANXA1, HSD17B10, GFRA1, PCSK9, CCL5, ITGB1, SOD2, H1-2, CHEK1, RPS3A, EIF4A3, ANXA5, CTSB, HSPA1A, TOP1, CXCL11, STAT3, PLAU, GDF15, ADSL, EEF1B2, SPARC, NANOG, IL19, SPHK1, RPS7
